Paper: PMC5430736
Gene lists read by software from the paper's tables and supplementary files (Rummagene). Names were converted to human gene symbols, whatever the organism studied; row order is not kept.

Column: 41598_2017_1041_MOESM3_ESM.xls-Venn_A-Transcripts
Caption: Supplementary Table S3
Genes (7): PLA2G4B, CYP26A1, HSPB1, GADD45A, IL1RN, ONECUT1, SOCS2

Column: 41598_2017_1041_MOESM3_ESM.xls-Venn_B-Transcripts
Caption: Supplementary Table S3
Genes (21): HP, MYL11, CKMT2, TNNI2, MYH4, RHOD, FOS, SAA1, CYP8B1, PGAM2, MYL2, EGR1, LCN2, TNNT1, CASQ2, LDHB, TNNT3, ATP2A1, TNNI1, CASQ1, ENO3

Column: 41598_2017_1041_MOESM3_ESM.xls-Venn_C-Transcripts
Caption: Supplementary Table S3
Genes (19): CYP2C8, IL1R1, CKM, FABP5, CYP3A5, CYP2B6, MYL1, MYH7, ACSS2, GSTA5, MYH2, COX7A1, CHRNA4, ACTN2, CYP2C18, MYH1, TNNC2, COX6A2, FMO3

Column: 41598_2017_1041_MOESM3_ESM.xls-Venn_E-Transcripts
Caption: Supplementary Table S3
Genes (26): IL1B, NCF1, SULT2A1, FMO3, APOA1, EZR, CYBB, SAA2-SAA4, ITIH4, CCL3L3, ITGB2, MSR1, IL1A, CYP3A5, CXCL10, MAP3K1, S100A8, RBP1, ATP6V0A4, CCL5, FPR2, ATP6V0D2, SERPINA1, ITGAL, SERPINA3, CYP2C18

Column: 41598_2017_1041_MOESM3_ESM.xls-Venn_F-Molecules
Caption: Supplementary Table S3
Genes (115): COL1A2, NQO2, CYP2U1, PRKD3, SOCS1, CAT, GSTA5, ACAT1, PON1, SOCS3, CYP8B1, HSD17B11, VEGFB, ADH4, AKR7A2, AOX1, CYP2F1, BDH2, PECR, APCS, C9, JUNB, A2M, FABP1, ALDH4A1, NR0B2, GSTM5, UGT3A1, GSTM4, EHHADH, CYP2C8, LBP, ENC1, FABP4, CES3, COL4A1, AADAC, UGT2A3, ALDH3A2, LIPC, CCN2, NFKB2, SERPINA3, SERPIND1, MGLL, NFKBIB, IDO2, CP, ECI1, ACSL5, SERPINF1, GSTP1, IL1R1, UGT2B7, SLC10A1, ABCG8, AMACR, SULT2A1, INMT, PAPSS2, CYP1A2, IRS2, COL13A1, UGT2B28, GSTM1, GSTM2, CYP3A7, SCD, TTR, HMGCS2, ACSL1, CES1, AKR1D1, ABCG5, A1BG, GSTA3, CYP4A11, FAAH, HSD3B7, CXCL3, AKR1C4, HMOX1, ACAA2, MAOB, ICAM1, UGT2B17, SOCS2, SLC22A7, SULT1C2, COL5A3, HADH, CYP4F8, MAP3K6, CPT2, OSMR, LEPR, ECI2, COL3A1, ACSS2, HAAO, CD14, ITIH3, AFMID, CYP2B6, LPL, MGST3, FGF1, SLCO1B3, CYP2A6, ALDH9A1, IGFBP1, IKBKE, GCLC, ACSS3, BDH1

Column: 41598_2017_1041_MOESM3_ESM.xls-Venn_G-Molecules
Caption: Supplementary Table S3
Genes (66): RPL27A, NSDHL, RPS23, RPS19, APOA2, RPS24, ABCB11, ODC1, RPS12, RPL17, RPL23, CYP7A1, PCYOX1, XBP1, RPL12, DDIT3, PPARA, RPS8, HSPA5, ALDH1A1, RPSA, RPL5, RPS7, RPL9, FGFR2, RPL3, RPL35, PMVK, G6PC1, IDI1, RPL13A, RPS10, MKNK1, RPS6, RPS9, SREBF1, CYP51A1, RPLP0, RPS16, CD36, RPS20, RPL18A, TM7SF2, RPS3, LDLR, CYP2E1, RPL21, RPS27A, RPLP2, RPS5, RPS18, RPS11, RPL14, RPL10A, RPL39, RPS4Y1, RPL4, RPL30, FDPS, CEBPE, HSD17B7, CYP3A5, HMGCR, RPS14, RPL18, RPS15A
